Paper: PMC3808542 (part 4 of 4)
Source: Rummagene, which extracts columns of genes from supplementary tables. Genes are given as human symbols even where the study used another organism, and not in the table's order.

Column: elife01236s003.xlsx-D_iTRAQ_ID_d_unmatched_mRNA-GeneID
Caption: on 2572 of these proteins that also had corresponding mRNA and ribosome footprint data (**Figure 4—source data 1**)  Proteomic data.iTRAQ proteomic data organized at the protein (A) and peptide (B) level for 2686 proteins. All proteins included had a minimum of two unique peptides mapping to the protein; all peptides showed minimum iTRAQ reporter ion intensity of 300 cps at 0 hr. (C) iTRAQ proteomic data matched by UniProt Accession number to genes tracked in mRNA and footprint data across the time course. (D) List of proteins identified by iTRAQ proteomics but not present in analyzed genes from RNA deep sequencing. (E) List of parent and fragment ion transitions used for all peptides in SRM validation of iTRAQ data. (F) Protein and (G) peptide intensity data for targets tracked in SRM assay.DOI: http://dx.doi.org/10.7554/eLife.01236.017
Genes (113): NUDC, SRSF10, PSMG4, CORO1A, MRPS18B, VPS52, ABHD16A, PRPF38A, HBA1, AHNAK, NFATC2IP, POLD4, PSMB8, NDUFA13, TMOD1, PELO, TAP1, EVI2B, DDT, PSMB9, KTI12, THOC3, PPP2R2A, DHX16, NELFE, EID1, WDHD1, RBM12, ARPC4, CHMP1B, S100A11, CSTF2T, ASMTL, SARNP, ATXN2L, PPP1R10, GPD2, CLYBL, LSM2, AHSG, CBR1, MDC1, HSD17B8, THUMPD3, GLA, TSPO, PPP2CA, TSTD1, GNL1, PRKRA, RABEP2, MVP, PDF, BPNT1, TPR, KIFC1, OSGEPL1, CCDC71L, BACC1, WIPF1, F2, ECH1, COA3, RPE, VTN, MRPL12, RAE1, OVCA2, F5, RPS2, LAMTOR1, PRRC2A, NDUFB10, SH3BP1, L2HGDH, TBL3, LASP1, SUPT4H1, SULT1A3, MRPS16, NEU1, CSNK2B, SEPTIN1, WDR46, KRT1, TWF2, NIPSNAP3A, ALB, MT-CO2, FLOT1, KRT2, DDAH1, ATP5PO, EIF3C, EPRS1, TUFM, VCL, KRT9, FASTKD5, PEX19, BAG6, CHMP4A, HLA-DRA, GFER, SMN1, MIF, RPS17, HIRIP3, ALDOA, NTHL1, SKA3, OGT, YTHDC1

Column: elife01236.pdf-61-regulator
Genes (6): TP53, INSR, MYC, E2F4, HSF1, XBP1
